Source: Rummagene, which extracts columns of genes from supplementary tables. Genes are given as human symbols even where the study used another organism, and not in the table's order.

Genes (1465): A4GALT, ABCA2, ABCB6, ABL1, ABLIM3, ACADVL, ACAP1, ACOT4, ADAMTS8, ADAMTSL4, ADARB1, ADCY5, ADD3, ADGRL1, ADGRL2, ADGRL3, ADM, ADM2, ADORA2B, ADPRHL1, ADPRM, ADSS1, AFAP1L1, AGAP1, AGBL1, AGPAT5, AGRN, AGTPBP1, AGTR1, AHNAK, AHNAK2, AHR, AIF1L, AJM1, AJUBA, AK2, AK4, AKAP12, AKNAD1, ALDH18A1, ALDOA, ALDOC, ALKAL2, ALKBH5, ALOX12B, ALOXE3, ALPI, ALPK3, ALPP, AMN, AMN1, AMOT, ANG, ANGPTL4, ANGPTL6, ANKH, ANKRD12, ANKRD37, ANKRD9, ANKZF1, ANO3, ANO6, ANO7, ANXA9, AP3S1, APCDD1, APLN, APOLD1, ARC, AREG, ARFGEF3, ARHGAP22, ARHGAP26, ARHGAP4, ARHGAP45, ARHGAP5, ARHGEF10, ARHGEF37, ARHGEF7, ARID3A, ARID3B, ARID5A, ARK2C, ARL10, ARL4C, ARL6, ARLN, ARRDC3, ARSJ, ARTN, ASB2, ASIC1, ASPHD2, ATF3, ATG9A, ATG9B, ATP1B1, ATP2C1, ATP6V0A4, ATP8B3, ATRN, AUTS2, AVPR2, B3GNT4, B3GNT5, B4GALNT3, B4GALNT4, BACH1, BAIAP3, BARX1, BBX, BCAN, BCKDK, BCL2L2, BCL2L2-PABPN1, BCL3, BCL6, BCORL1, BGN, BHLHE40, BHLHE41, BICC1, BICDL1, BIK, BMAL1, BMPER, BNIP3, BNIP3L, BOC, BOK, BPNT2, BRD3, BRK1, BRSK2, BRWD3, BSG, BTAF1, BTG1, BZW1, C11orf24, C11orf68, C11orf86, C11orf96, C14orf132, C16orf89, C1GALT1, C1QL1, C1orf115, C1orf116, C1orf21, C2CD4A, C2CD4B, C2orf15, C2orf72, C2orf81, C3orf70, C6orf141, C8orf58, CA12, CA5B, CA9, CABIN1, CABP7, CACHD1, CACNA1G, CACNA1I, CACNB3, CACNB4, CADM4, CALB1, CALCOCO1, CALHM6, CAMK1D, CAMK2N1, CAMK4, CAMKV, CAMSAP3, CANX, CAPN12, CAPN15, CARHSP1, CARMIL3, CARS1, CASKIN1, CAV1, CBARP, CCDC107, CCDC184, CCDC71L, CCDC80, CCDC85C, CCL28, CCN4, CCNG2, CCNI, CCSAP, CCSER1, CD180, CD44, CDA, CDCA7L, CDCP1, CDK18, CDK19, CDK2AP1, CDK5R1, CDKN1A, CDKN2D, CDS1, CDT1, CELF2, CEP250, CEP85L, CERKL, CERS1, CFAP119, CFAP20DC, CFAP251, CFAP410, CFAP44, CFAP96, CFD, CGA, CHAC1, CHD5, CHRD, CHRM4, CHRNA4, CHRNB1, CHSY1, CIART, CIC, CITED2, CKB, CLDN14, CLIP3, CLK1, CLK3, CLMB, CLMN, CLSTN1, CLTCL1, CLU, CNIH2, CNNM1, CNOT8, CNPY3, CNRIP1, COL15A1, COL27A1, COL4A6, COL5A1, COL6A1, COL6A2, COL7A1, COL9A3, COX6B2, COXFA4L2, COXFA4L3, CP, CPA4, CPED1, CPOX, CRABP2, CREB3L1, CREG2, CRKL, CRTAC1, CRYBG3, CSNK1E, CSPG5, CSRP2, CTDP1, CTDSP1, CTSF, CTTNBP2, CXCL1, CXCL16, CXCL8, CXCR4, CYGB, CYP1A1, CYP2J2, DACT3, DAPK1, DARS1, DCHS1, DCHS2, DCLK1, DCN, DDHD2, DDIT4, DDN, DDR1, DDR2, DDT, DDTL, DDX41, DEGS2, DENND1C, DENND5A, DHRS13, DHX32, DHX40, DIPK2A, DIRAS1, DISC1, DISP2, DLG4, DLK2, DLX4, DMBT1, DMRTA1, DNAH11, DNAJB2, DNAJC25, DNAJC5, DNM2, DNPEP, DOC2A, DOCK7, DOK3, DOK5, DOT1L, DPCD, DPP4, DPT, DPY19L2, DPYSL2, DPYSL3, DPYSL5, DSC2, DSEL, DSP, DTX4, DUOX2, DUOXA2, DUSP4, DUSP5, DUSP6, DUSP7, DUSP9, DYNC1H1, DYNC2I1, DYNLT3, DYRK2, E2F7, EBF4, EBI3, ECEL1, EDEM1, EDN1, EDN2, EEF1A2, EEF1AKMT3, EEF1AKMT4, EEF2, EEF2K, EFEMP2, EFHD2, EFNA1, EFNA3, EFNB2, EGFR, EGLN1, EGLN3, EGR1, EHBP1L1, EHD2, EHD4, EIF4E3, EIF4H, ELANE, ELL2, ELOVL2, ENDOG, ENO1, ENO2, ENOSF1, ENOX1, EPCAM, EPHA3, EPHA4, EPHB3, EPHB6, EPOP, EPOR, ERMP1, ERO1A, ERRFI1, ESPN, ESRP2, EVA1B, EVC2, EXOC3L1, EXT1, EYA2, F12, F2R, F2RL1, F3, FA2H, FAM110B, FAM110C, FAM117B, FAM131C, FAM13A, FAM162A, FAM168A, FAM171A2, FAM216A, FAM234B, FAM43B, FANK1, FAT1, FBL, FBLN2, FBN1, FBXL14, FBXL16, FBXO2, FBXO41, FBXO42, FBXO46, FBXW9, FEM1C, FGD5, FGF11, FGFBP1, FGFBP3, FGFR1, FHIP1A, FHL1, FIBCD1, FIBIN, FKBP8, FLNB, FLNC, FLRT3, FMN1, FMNL2, FN1, FNBP1, FNDC11, FNDC4, FOLR1, FOSB, FOSL1, FOSL2, FOXD1, FOXF2, FOXH1, FOXN3, FOXO3, FRMD3, FSCN2, FST, FTSJ1, FZD1, FZD4, FZD7, FZD8, FZD9, G0S2, GAB2, GAD1, GAL3ST1, GALNS, GALNT16, GALNT18, GALNT3, GAPDH, GAS2L2, GATA6, GATM, GBE1, GDF15, GEMIN7, GGA2, GIPR, GJB2, GJB3, GJC2, GLCE, GLI3, GLIS2, GLRB, GLRX, GLS, GLTP, GNAZ, GNG4, GNRH1, GOLGA8A, GPI, GPR137B, GPR146, GPR153, GPR155, GPR160, GPR37L1, GPRC5A, GPRC5C, GPRIN1, GPRIN2, GPT2, GPX3, GRAMD4, GRB10, GRIK2, GRM1, GRPEL1, GSN, GTF2IRD2B, GUCY1A2, GUK1, GYS1, GZMM, H1-0, H1-2, H1-4, H1-5, H2AC25, H2BC15, H2BC5, H3C8, H4C12, H4C8, HAGH, HAS2, HAUS6, HBA1, HCN2, HCN3, HDAC3, HDAC9, HDHD5, HELZ, HERC3, HES4, HES7, HEY1, HIC1, HILPDA, HIVEP2, HK1, HK2, HLA-A, HLA-B, HLA-C, HLA-DQB1, HLA-E, HLX, HOMER1, HOMER2, HOOK2, HOXA13, HOXA4, HOXC10, HOXD10, HOXD11, HOXD8, HPCA, HPCAL1, HR, HRH1, HS3ST3B1, HS3ST5, HSD11B1L, HSF4, HSPA4L, HSPG2, HYAL3, IARS2, ICAM1, IDH2, IER3, IFFO2, IFT70A, IGBP1, IGF2BP2, IGFBP1, IGFBP2, IGFBP3, IGFBP4, IGFBP5, IGFL1, IGSF3, IGSF9, IKBIP, IKZF2, IL11, IL1A, IL1RAP, IL2RG, IMP3, INA, INAFM2, ING1, ING2, INHA, INHBE, INKA1, INPP4B, INPPL1, INSIG1, INSIG2, INSYN2B, INTS13, IPMK, IQANK1, IRAK2, IRS2, ISG20, ISM2, ITGA2B, ITGA4, ITGA5, ITGA7, ITGB2, ITM2C, IZUMO4, JAG2, JARID2, JCAD, JMJD6, JMY, JUN, KANTR, KBTBD11, KCNH3, KCNIP2, KCNJ15, KCNJ2, KCNK1, KCNK2, KCNK3, KCNK6, KCNMB4, KCNN1, KCNQ1, KCNS3, KCNT1, KCTD11, KCTD16, KDELR3, KDM2A, KDM2B, KDM3A, KDM4B, KDM4C, KDM5B, KDM6B, KDM7A, KDSR, KHDRBS3, KIAA1191, KIAA1549, KIAA1958, KIAA2013, KIF17, KIFC2, KISS1R, KIT, KLC3, KLF5, KLF7, KLHL29, KLHL35, KMT2C, KMT2E, KRABD3, KREMEN2, L1CAM, LAMC3, LANCL3, LDHA, LGALS1, LGALS8, LGI3, LGR5, LHFPL6, LHX6, LIF, LIMCH1, LINGO2, LMNTD2, LNPK, LOC112694756, LONP1, LOX, LOXL2, LPAR1, LPCAT1, LRATD1, LRATD2, LRMDA, LRP1, LRRC3, LRRC32, LRRC7, LRRC71, LRRC75A, LRRFIP1, LSM12, LUM, LYPD3, LZTS2, LZTS3, MAFA, MAFB, MAFF, MAL2, MALL, MALT1, MAN1A1, MAP1LC3B, MAP2K1, MAP3K1, MAP3K15, MAP3K9, MAP6D1, MAPK13, MAPK7, MAPT, MARCHF9, MARCKSL1, MAST1, MAST4, MATCAP1, MATK, MB, MBP, MCRIP2, MEAK7, MEF2A, MEGF6, MEIS2, METRNL, METTL26, MEX3A, MEX3D, MFGE8, MFHAS1, MFSD2A, MGAT5, MICALL2, MIDEAS, MIF, MIMS1, MISP3, MKNK2, MKX, MLH3, MLLT3, MME, MMP24, MMP24OS, MN1, MNMIP1, MNT, MNX1, MOB3A, MOXD1, MPI, MPP2, MRAP2, MREG, MRFAP1L2, MRGBP, MRPS6, MSANTD3, MST1R, MT1X, MTR, MTRFR, MTUS1, MUC1, MUC16, MXI1, MXRA7, MYBPC3, MYC, MYCBP2, MYCL, MYCT1, MYH10, MYH9, MYLIP, MYO16, MYO1B, MYRF, MYZAP, N4BP3, NAB2, NACAD, NADSYN1, NAGS, NARF, NATD1, NAV1, NCKIPSD, NCOR2, NDNF, NDRG1, NEBL, NEDD4L, NEFH, NEIL1, NEK6, NELL2, NEU4, NEURL1B, NFATC1, NFE2L1, NFIL3, NFIX, NFKB2, NFKBIZ, NGEF, NGLY1, NIBAN1, NID1, NID2, NIM1K, NKAIN1, NKD2, NKX2-1, NLGN2, NMB, NME4, NOCT, NOD2, NOG, NOL3, NOP53, NOS3, NOTCH3, NOTUM, NPAS1, NPAS2, NPEPPS, NPHP4, NR1D1, NR2F1, NR3C2, NREP, NT5E, NTAN1, NTN4, NTRK2, NUDT18, NXPH3, NXPH4, NYAP1, OBSL1, OCEL1, OLFML2A, OLR1, ONECUT2, OPN1SW, ORAI3, OSBPL10, OSMR, OTOGL, OTUD1, OTUD7A, OTULINL, OXSM, P2RY1, P2RY11, P3H2, P4HA1, P4HA2, P4HB, PADI1, PAG1, PAICS, PAM, PANX2, PAPSS2, PAQR5, PAQR7, PARM1, PARP8, PBXIP1, PCDH1, PCDH7, PCED1B, PCGF5, PCK1, PCOLCE2, PCP2, PCSK6, PDE2A, PDE4C, PDE8A, PDGFB, PDGFC, PDIA3, PDK1, PDK3, PDLIM1, PDLIM4, PDXP, PDZD4, PDZD7, PEDS1, PER1, PERM1, PEX11A, PEX3, PFKFB3, PFKFB4, PFKL, PFKP, PGAM1, PGF, PGK1, PGM1, PGPEP1, PHF10, PHF21A, PHLDA1, PHLDA2, PHLPP1, PIAS2, PID1, PIGA, PIK3C3, PIK3IP1, PIM2, PIP5KL1, PITPNM3, PIWIL3, PKD1, PKIA, PKM, PKP1, PKP2, PLA2G4D, PLAAT1, PLAAT3, PLAG1, PLAGL1, PLAT, PLEKHA8, PLEKHG1, PLEKHH1, PLEKHO1, PLIN1, PLIN2, PLK2, PLOD1, PLOD2, PLPPR3, PLXNA3, PLXNB3, PLXND1, PMEPA1, PNCK, PNMA2, PNMA6A, PNMT, PNPLA7, PODXL2, POFUT4, POLI, POLR2H, POM121C, POPDC1, POU5F1, PPAN, PPDPFL, PPFIA3, PPFIA4, PPIL3, PPL, PPM1E, PPME1, PPP1R13L, PPP1R14C, PPP1R16A, PPP1R3B, PPP1R3C, PPP1R3E, PPP1R3G, PPP2R2C, PPP2R5B, PRADC1, PRAG1, PRDM1, PRDX2, PRELID2, PREP, PRG4, PRKAG2, PRKCA, PRKG1, PROSER2, PRR15, PRR16, PRR36, PRR7, PRSS12, PRSS53, PRSS56, PRSS8, PRTG, PRTN3, PSD, PSD3, PSD4, PTCH1, PTGFR, PTGFRN, PTGS1, PTGS2, PTH2R, PTK6, PTP4A3, PTPRB, PTPRD, PTPRE, PTPRF, PTPRH, PTPRN, PTPRO, PTPRR, PTPRS, PTPRU, PTTG1IP, PTX3, PWWP2B, PYGL, QSOX1, RAB11FIP5, RAB17, RAB20, RAB3A, RAB3B, RAB40C, RAB6A, RAB6B, RAB8B, RAC3, RALGAPA2, RALGDS, RAP1GAP, RAP2A, RAP2B, RAPGEF4, RARA, RARRES2, RASAL1, RASGRP3, RASSF2, RASSF5, RASSF7, RASSF9, RBBP8NL, RBPJ, RCN3, RCOR1, RCOR2, REEP1, RELL2, RELT, RERG, RETREG2, RFX2, RHBDL1, RHOB, RHOF, RHOU, RIMKLA, RIMS4, RIOK3, RIPK4, RLF, RNASET2, RNF113A, RNF122, RNF125, RNF126, RNF150, RNF187, RNF208, RNF212, RNF217, RNF223, RNF227, RNF24, RNF44, RNLS, RNMT, RORA, RPL13A, RRAGA, RRAGD, RREB1, RSBN1, RTL8C, RUNDC1, RUNDC3B, RUNX1, RUNX2, RUNX3, RYBP, RYR1, S100A10, S1PR2, S1PR4, SACK1F, SACK1G, SAMD10, SAMD4A, SAMD5, SAMTOR, SAP30, SATB1, SATB2, SAV1, SCARB1, SCD, SCD5, SCEL, SCG2, SDC4, SDK1, SEC14L4, SEC14L5, SEC31B, SEC61G, SEMA3C, SEMA3D, SEMA4B, SEMA5B, SEMA6A, SEMA7A, SEPTIN3, SERGEF, SERPINB7, SERPINE1, SERPINE2, SERPING1, SERPINI1, SERTAD2, SETBP1, SETD5, SFMBT2, SFRP2, SFXN3, SGIP1, SGSM2, SH2B2, SH3BGRL3, SH3BP2, SH3BP4, SH3GL1, SH3PXD2B, SH3YL1, SHANK3, SHB, SHC2, SHROOM2, SIAH2, SIPA1L2, SLC11A1, SLC12A2, SLC16A1, SLC16A3, SLC16A9, SLC1A1, SLC1A2, SLC1A3, SLC22A23, SLC25A23, SLC25A36, SLC25A37, SLC25A4, SLC26A6, SLC27A3, SLC28A1, SLC29A4, SLC2A1, SLC2A3, SLC2A5, SLC35E1, SLC35F3, SLC39A14, SLC41A1, SLC45A1, SLC45A3, SLC5A3, SLC6A3, SLC6A6, SLC6A8, SLC75A1, SLC7A1, SLC7A7, SLC9A3, SLCO1A2, SLCO1B1, SLCO1B3, SLCO4A1, SLFN11, SLITRK6, SLPI, SMAD9, SMAP1, SMAP2, SMARCD3, SMIM24, SMOX, SMPDL3B, SMS, SMYD2, SNAI2, SNAPC3, SNTA1, SNTB1, SNX10, SNX33, SOBP, SORBS1, SORCS2, SOX12, SOX4, SOX9, SP8, SP9, SPAG4, SPARCL1, SPICE1, SPINT1, SPOCK3, SPRED1, SPRED2, SPRY1, SPRY2, SPTB, SRMS, SRPX, SRR, SRRM3, SSBP3, SSH1, ST3GAL1, ST3GAL6, ST6GAL1, STAC, STAMBPL1, STC1, STC2, STEAP3, STMN3, STS, STXBP6, SULF1, SULT4A1, SUSD4, SVEP1, SVIL, SWT1, SYDE1, SYNE2, SYNGR1, SYNGR3, SYT17, SYT7, SYTL2, TAF4B, TAF9B, TANC2, TBC1D20, TBC1D22A, TBC1D3L, TBC1D4, TBC1D8, TBC1D8B, TBC1D9B, TBL2, TC2N, TCAF2, TCAP, TCEA3, TCEAL3, TCF19, TCF20, TCF7L1, TCFL5, TCP11L2, TENM2, TENT4A, TENT5C, TERT, TES, TESK2, TET2, TFR2, TFRC, TGFA, TGFBI, TGFBR3L, TGIF2, THAP8, TICRR, TIFA, TINCR, TIPARP, TK1, TLCD3A, TLE1, TLE4, TLE6, TLL1, TLR2, TMEM102, TMEM123, TMEM145, TMEM151A, TMEM158, TMEM184A, TMEM248, TMEM255B, TMEM45A, TMEM45B, TMEM47, TMEM51, TMEM74B, TMPRSS3, TMSB10, TMTC2, TNC, TNFRSF10D, TNFRSF11A, TNFRSF1B, TNFSF15, TNIK, TNIP1, TNK1, TNNT1, TNS4, TOX, TP63, TPBG, TPBGL, TPI1, TRIB1, TRIB2, TRIB3, TRIM36, TRIM62, TRIM8, TRIM9, TRIO, TRPA1, TRPT1, TRPV4, TSLP, TSPAN5, TSPEAR, TTC3, TTC9, TTYH3, TUBA4A, TUBA4B, TUBB2B, TUBB4A, TULP4, TWIST1, TWIST2, TXNDC17, TXNIP, TYRP1, UAP1L1, UBASH3B, UBE2O, UBE2QL1, UCN2, UGCG, UGP2, ULK1, UNC119, UNC5B, UPK1A, UPRT, USP28, USP3, VASH1, VCAN, VDAC1, VEGFA, VEGFC, VEZF1, VGF, VIM, VIP, VKORC1, VLDLR, VMA22, VPS37D, VWA1, WDR26, WDR45B, WDR54, WDR86, WDR90, WFDC2, WFDC3, WFIKKN1, WIPF2, WIPF3, WNT1, WNT10B, WNT5B, WRNIP1, WSB1, WWC1, XDH, XPNPEP1, XPO6, YBX2, YEATS2, YOD1, YPEL2, YPEL5, ZBTB1, ZBTB12, ZBTB21, ZBTB25, ZBTB4, ZC3HAV1L, ZCCHC2, ZDBF2, ZDHHC9, ZER1, ZFHX3, ZFP36L1, ZFP82, ZFYVE28, ZFYVE9, ZMIZ1, ZMIZ2, ZNF160, ZNF232, ZNF250, ZNF277, ZNF284, ZNF292, ZNF331, ZNF337, ZNF33B, ZNF385A, ZNF395, ZNF467, ZNF503, ZNF581, ZNF592, ZNF654, ZNF84, ZNF860, ZNRF1, ZSWIM5
Column: 44319_2025_651_MOESM3_ESM.xlsx-Hpx_sicRel_Up-ensembl_gene_id

Genes (1466): A4GALT, ABCA2, ABCB6, ABL1, ABLIM3, ACADVL, ACAP1, ACOT4, ADAMTS8, ADAMTSL4, ADARB1, ADCY5, ADD3, ADGRL1, ADGRL2, ADGRL3, ADM, ADM2, ADORA2B, ADPRHL1, ADPRM, ADSS1, AFAP1L1, AGAP1, AGBL1, AGPAT5, AGRN, AGTPBP1, AGTR1, AHNAK, AHNAK2, AHR, AIF1L, AJM1, AJUBA, AK2, AK4, AKAP12, AKNAD1, ALDH18A1, ALDOA, ALDOC, ALKAL2, ALKBH5, ALOX12B, ALOXE3, ALPI, ALPK3, ALPP, AMN, AMN1, AMOT, ANG, ANGPTL4, ANGPTL6, ANKH, ANKRD12, ANKRD37, ANKRD9, ANKZF1, ANO3, ANO6, ANO7, ANXA9, AP3S1, APCDD1, APLN, APOLD1, ARC, AREG, ARFGEF3, ARHGAP22, ARHGAP26, ARHGAP4, ARHGAP45, ARHGAP5, ARHGEF10, ARHGEF37, ARHGEF7, ARID3A, ARID3B, ARID5A, ARK2C, ARL10, ARL4C, ARL6, ARLN, ARRDC3, ARSJ, ARTN, ASB2, ASIC1, ASPHD2, ATF3, ATG9A, ATG9B, ATP1B1, ATP2C1, ATP6V0A4, ATP8B3, ATRN, AUTS2, AVPR2, B3GNT4, B3GNT5, B4GALNT3, B4GALNT4, BACH1, BAIAP3, BARX1, BBX, BCAN, BCKDK, BCL2L2, BCL2L2-PABPN1, BCL3, BCL6, BCORL1, BGN, BHLHE40, BHLHE41, BICC1, BICDL1, BIK, BMAL1, BMPER, BNIP3, BNIP3L, BOC, BOK, BPNT2, BRD3, BRK1, BRSK2, BRWD3, BSG, BTAF1, BTG1, BZW1, C11orf24, C11orf68, C11orf86, C11orf96, C14orf132, C16orf89, C1GALT1, C1QL1, C1orf115, C1orf116, C1orf21, C2CD4A, C2CD4B, C2orf15, C2orf72, C2orf81, C3orf70, C6orf141, C8orf58, CA12, CA5B, CA9, CABIN1, CABP7, CACHD1, CACNA1G, CACNA1I, CACNB3, CACNB4, CADM4, CALB1, CALCOCO1, CALHM6, CAMK1D, CAMK2N1, CAMK4, CAMKV, CAMSAP3, CANX, CAPN12, CAPN15, CARHSP1, CARMIL3, CARS1, CASKIN1, CAST, CAV1, CBARP, CCDC107, CCDC184, CCDC71L, CCDC80, CCDC85C, CCL28, CCN4, CCNG2, CCNI, CCSAP, CCSER1, CD180, CD44, CDA, CDCA7L, CDCP1, CDK18, CDK19, CDK2AP1, CDK5R1, CDKN1A, CDKN2D, CDS1, CDT1, CELF2, CEP250, CEP85L, CERKL, CERS1, CFAP119, CFAP20DC, CFAP251, CFAP410, CFAP44, CFAP96, CFD, CGA, CHAC1, CHD5, CHRD, CHRM4, CHRNA4, CHRNB1, CHSY1, CIART, CIC, CITED2, CKB, CLDN14, CLIP3, CLK1, CLK3, CLMB, CLMN, CLSTN1, CLTCL1, CLU, CNIH2, CNNM1, CNOT8, CNPY3, CNRIP1, COL15A1, COL27A1, COL4A6, COL5A1, COL6A1, COL6A2, COL7A1, COL9A3, COX6B2, COXFA4L2, COXFA4L3, CP, CPA4, CPED1, CPOX, CRABP2, CREB3L1, CREG2, CRKL, CRTAC1, CRYBG3, CSNK1E, CSPG5, CSRP2, CTDP1, CTDSP1, CTSF, CTTNBP2, CXCL1, CXCL16, CXCL8, CXCR4, CYGB, CYP1A1, CYP2J2, DACT3, DAPK1, DARS1, DCHS1, DCHS2, DCLK1, DCN, DDHD2, DDIT4, DDN, DDR1, DDR2, DDT, DDTL, DDX41, DEGS2, DENND1C, DENND5A, DHRS13, DHX32, DHX40, DIPK2A, DIRAS1, DISC1, DISP2, DLG4, DLK2, DLX4, DMBT1, DMRTA1, DNAH11, DNAJB2, DNAJC25, DNAJC5, DNM2, DNPEP, DOC2A, DOCK7, DOK3, DOK5, DOT1L, DPCD, DPP4, DPT, DPY19L2, DPYSL2, DPYSL3, DPYSL5, DSC2, DSEL, DSP, DTX4, DUOX2, DUOXA2, DUSP4, DUSP5, DUSP6, DUSP7, DUSP9, DYNC1H1, DYNC2I1, DYNLT3, DYRK2, E2F7, EBF4, EBI3, ECEL1, EDEM1, EDN1, EDN2, EEF1A2, EEF1AKMT3, EEF1AKMT4, EEF2, EEF2K, EFEMP2, EFHD2, EFNA1, EFNA3, EFNB2, EGFR, EGLN1, EGLN3, EGR1, EHBP1L1, EHD2, EHD4, EIF4E3, EIF4H, ELANE, ELL2, ELOVL2, ENDOG, ENO1, ENO2, ENOSF1, ENOX1, EPCAM, EPHA3, EPHA4, EPHB3, EPHB6, EPOP, EPOR, ERMP1, ERO1A, ERRFI1, ESPN, ESRP2, EVA1B, EVC2, EXOC3L1, EXT1, EYA2, F12, F2R, F2RL1, F3, FA2H, FAM110B, FAM110C, FAM117B, FAM131C, FAM13A, FAM162A, FAM168A, FAM171A2, FAM216A, FAM234B, FAM43B, FANK1, FAT1, FBL, FBLN2, FBN1, FBXL14, FBXL16, FBXO2, FBXO41, FBXO42, FBXO46, FBXW9, FEM1C, FGD5, FGF11, FGFBP1, FGFBP3, FGFR1, FHIP1A, FHL1, FIBCD1, FIBIN, FKBP8, FLNB, FLNC, FLRT3, FMN1, FMNL2, FN1, FNBP1, FNDC11, FNDC4, FOLR1, FOSB, FOSL1, FOSL2, FOXD1, FOXF2, FOXH1, FOXN3, FOXO3, FRMD3, FSCN2, FST, FTSJ1, FZD1, FZD4, FZD7, FZD8, FZD9, G0S2, GAB2, GAD1, GAL3ST1, GALNS, GALNT16, GALNT18, GALNT3, GAPDH, GAS2L2, GATA6, GATM, GBE1, GDF15, GEMIN7, GGA2, GIPR, GJB2, GJB3, GJC2, GLCE, GLI3, GLIS2, GLRB, GLRX, GLS, GLTP, GNAZ, GNG4, GNRH1, GOLGA8A, GPI, GPR137B, GPR146, GPR153, GPR155, GPR160, GPR37L1, GPRC5A, GPRC5C, GPRIN1, GPRIN2, GPT2, GPX3, GRAMD4, GRB10, GRIK2, GRM1, GRPEL1, GSN, GTF2IRD2B, GUCY1A2, GUK1, GYS1, GZMM, H1-0, H1-2, H1-4, H1-5, H2AC25, H2BC15, H2BC5, H3C8, H4C12, H4C8, HAGH, HAS2, HAUS6, HBA1, HCN2, HCN3, HDAC3, HDAC9, HDHD5, HELZ, HERC3, HES4, HES7, HEY1, HFE, HIC1, HILPDA, HIVEP2, HK1, HK2, HLA-A, HLA-B, HLA-C, HLA-DQB1, HLA-E, HLX, HOMER1, HOMER2, HOOK2, HOXA13, HOXA4, HOXC10, HOXD10, HOXD11, HOXD8, HPCA, HPCAL1, HR, HRH1, HS3ST3B1, HS3ST5, HSD11B1L, HSF4, HSPA4L, HSPG2, HYAL3, IARS2, ICAM1, IDH2, IER3, IFFO2, IFT70A, IGBP1, IGF2BP2, IGFBP1, IGFBP2, IGFBP3, IGFBP4, IGFBP5, IGFL1, IGSF3, IGSF9, IKBIP, IKZF2, IL11, IL1A, IL1RAP, IL2RG, IMP3, INA, INAFM2, ING1, ING2, INHA, INHBE, INKA1, INPP4B, INPPL1, INSIG1, INSIG2, INSYN2B, INTS13, IPMK, IQANK1, IRAK2, IRS2, ISG20, ISM2, ITGA2B, ITGA4, ITGA5, ITGA7, ITGB2, ITM2C, IZUMO4, JAG2, JARID2, JCAD, JMJD6, JMY, JUN, KANTR, KBTBD11, KCNH3, KCNIP2, KCNJ15, KCNJ2, KCNK1, KCNK2, KCNK3, KCNK6, KCNMB4, KCNN1, KCNQ1, KCNS3, KCNT1, KCTD11, KCTD16, KDELR3, KDM2A, KDM2B, KDM3A, KDM4B, KDM4C, KDM5B, KDM6B, KDM7A, KDSR, KHDRBS3, KIAA1191, KIAA1549, KIAA1958, KIAA2013, KIF17, KIFC2, KISS1R, KIT, KLC3, KLF5, KLF7, KLHL29, KLHL35, KMT2C, KMT2E, KRABD3, KREMEN2, L1CAM, LAMC3, LANCL3, LDHA, LGALS1, LGALS8, LGI3, LGR5, LHFPL6, LHX6, LIF, LIMCH1, LINGO2, LMNTD2, LNPK, LONP1, LOX, LOXL2, LPAR1, LPCAT1, LRATD1, LRATD2, LRMDA, LRP1, LRRC3, LRRC32, LRRC7, LRRC71, LRRC75A, LRRFIP1, LSM12, LUM, LYPD3, LZTS2, LZTS3, MAFA, MAFB, MAFF, MAL2, MALL, MALT1, MAN1A1, MAP1LC3B, MAP2K1, MAP3K1, MAP3K15, MAP3K9, MAP6D1, MAPK13, MAPK7, MAPT, MARCHF9, MARCKSL1, MAST1, MAST4, MATCAP1, MATK, MB, MBP, MCRIP2, MEAK7, MEF2A, MEGF6, MEIS2, METRNL, METTL26, MEX3A, MEX3D, MFGE8, MFHAS1, MFSD2A, MGAT5, MICALL2, MIDEAS, MIF, MIMS1, MISP3, MKNK2, MKX, MLH3, MLLT3, MME, MMP24, MMP24OS, MN1, MNMIP1, MNT, MNX1, MOB3A, MOXD1, MPI, MPP2, MRAP2, MREG, MRGBP, MRPS6, MSANTD3, MST1R, MT1X, MTR, MTRFR, MTUS1, MUC1, MUC16, MXI1, MXRA7, MYBPC3, MYC, MYCBP2, MYCL, MYCT1, MYH10, MYH9, MYLIP, MYO16, MYO1B, MYRF, MYZAP, N4BP3, NAB2, NACAD, NADSYN1, NAGS, NARF, NATD1, NAV1, NCKIPSD, NCOR2, NDNF, NDRG1, NEBL, NEDD4L, NEFH, NEIL1, NEK6, NELL2, NEU4, NEURL1B, NFATC1, NFE2L1, NFIL3, NFIX, NFKB2, NFKBIZ, NGEF, NGLY1, NIBAN1, NID1, NID2, NIM1K, NKAIN1, NKD2, NKX2-1, NLGN2, NMB, NME4, NOCT, NOD2, NOG, NOL3, NOP53, NOS3, NOTCH3, NOTUM, NPAS1, NPAS2, NPEPPS, NPHP4, NR1D1, NR2F1, NR3C2, NREP, NT5E, NTAN1, NTN4, NTRK2, NUDT18, NXPH3, NXPH4, NYAP1, OBSL1, OCEL1, OLFML2A, OLR1, ONECUT2, OPN1SW, ORAI3, OSBPL10, OSMR, OTOGL, OTUD1, OTUD7A, OTULINL, OXSM, P2RY1, P2RY11, P3H2, P4HA1, P4HA2, P4HB, PADI1, PAG1, PAICS, PAM, PANX2, PAPSS2, PAQR5, PAQR7, PARM1, PARP8, PBXIP1, PCDH1, PCDH7, PCED1B, PCGF5, PCK1, PCOLCE2, PCP2, PCSK6, PDE2A, PDE4C, PDE8A, PDGFB, PDGFC, PDIA3, PDK1, PDK3, PDLIM1, PDLIM4, PDXP, PDZD4, PDZD7, PEDS1, PER1, PERM1, PEX11A, PEX3, PFKFB3, PFKFB4, PFKL, PFKP, PGAM1, PGF, PGK1, PGM1, PGPEP1, PHF10, PHF21A, PHLDA1, PHLDA2, PHLPP1, PIAS2, PID1, PIGA, PIK3C3, PIK3IP1, PIM2, PIP5KL1, PITPNM3, PIWIL3, PKD1, PKIA, PKM, PKP1, PKP2, PLA2G4D, PLAAT1, PLAAT3, PLAG1, PLAGL1, PLAT, PLEKHA8, PLEKHG1, PLEKHH1, PLEKHO1, PLIN1, PLIN2, PLK2, PLOD1, PLOD2, PLPPR3, PLXNA3, PLXNB3, PLXND1, PMEPA1, PNCK, PNMA2, PNMA6A, PNMT, PNPLA7, PODXL2, POFUT4, POLI, POLR2H, POM121C, POPDC1, POU5F1, PPAN, PPDPFL, PPFIA3, PPFIA4, PPIL3, PPL, PPM1E, PPME1, PPP1R13L, PPP1R14C, PPP1R16A, PPP1R3B, PPP1R3C, PPP1R3E, PPP1R3G, PPP2R2C, PPP2R5B, PRADC1, PRAG1, PRDM1, PRDX2, PRELID2, PREP, PRG4, PRKAG2, PRKCA, PRKG1, PROSER2, PRR15, PRR16, PRR36, PRR7, PRSS12, PRSS53, PRSS56, PRSS8, PRTG, PRTN3, PSD, PSD3, PSD4, PTCH1, PTGFR, PTGFRN, PTGS1, PTGS2, PTH2R, PTK6, PTP4A3, PTPRB, PTPRD, PTPRE, PTPRF, PTPRH, PTPRN, PTPRO, PTPRR, PTPRS, PTPRU, PTTG1IP, PTX3, PWWP2B, PYGL, QSOX1, RAB11FIP5, RAB17, RAB20, RAB3A, RAB3B, RAB40C, RAB6A, RAB6B, RAB8B, RAC3, RALGAPA2, RALGDS, RAP1GAP, RAP2A, RAP2B, RAPGEF4, RARA, RARRES2, RASAL1, RASGRP3, RASSF2, RASSF5, RASSF7, RASSF9, RBBP8NL, RBPJ, RCN3, RCOR1, RCOR2, REEP1, RELL2, RELT, RERG, RETREG2, RFX2, RHBDL1, RHOB, RHOF, RHOU, RIMKLA, RIMS4, RIOK3, RIPK4, RLF, RNASET2, RNF113A, RNF122, RNF125, RNF126, RNF150, RNF187, RNF208, RNF212, RNF217, RNF223, RNF227, RNF24, RNF44, RNLS, RNMT, RORA, RPL13A, RRAGA, RRAGD, RREB1, RSBN1, RTL8C, RUNDC1, RUNDC3B, RUNX1, RUNX2, RUNX3, RYBP, RYR1, S100A10, S1PR2, S1PR4, SACK1F, SACK1G, SAMD10, SAMD4A, SAMD5, SAMTOR, SAP30, SATB1, SATB2, SAV1, SCARB1, SCD, SCD5, SCEL, SCG2, SDC4, SDK1, SEC14L4, SEC14L5, SEC31B, SEC61G, SEMA3C, SEMA3D, SEMA4B, SEMA5B, SEMA6A, SEMA7A, SEPTIN3, SERGEF, SERPINB7, SERPINE1, SERPINE2, SERPING1, SERPINI1, SERTAD2, SETBP1, SETD5, SFMBT2, SFRP2, SFXN3, SGIP1, SGSM2, SH2B2, SH3BGRL3, SH3BP2, SH3BP4, SH3GL1, SH3PXD2B, SH3YL1, SHANK3, SHB, SHC2, SHROOM2, SIAH2, SIPA1L2, SLC11A1, SLC12A2, SLC16A1, SLC16A3, SLC16A9, SLC1A1, SLC1A2, SLC1A3, SLC22A23, SLC25A23, SLC25A36, SLC25A37, SLC25A4, SLC26A6, SLC27A3, SLC28A1, SLC29A4, SLC2A1, SLC2A3, SLC2A5, SLC30A4-AS1, SLC35E1, SLC35F3, SLC39A14, SLC41A1, SLC45A1, SLC45A3, SLC5A3, SLC6A3, SLC6A6, SLC6A8, SLC75A1, SLC7A1, SLC7A7, SLC9A3, SLCO1A2, SLCO1B1, SLCO1B3, SLCO4A1, SLFN11, SLITRK6, SLPI, SMAD9, SMAP1, SMAP2, SMARCD3, SMIM24, SMOX, SMPDL3B, SMS, SMYD2, SNAI2, SNAPC3, SNTA1, SNTB1, SNX10, SNX33, SOBP, SORBS1, SORCS2, SOX12, SOX4, SOX9, SP8, SP9, SPAG4, SPARCL1, SPICE1, SPINT1, SPOCK3, SPRED1, SPRED2, SPRY1, SPRY2, SPTB, SRMS, SRPX, SRR, SRRM3, SSBP3, SSH1, ST3GAL1, ST3GAL6, ST6GAL1, STAC, STAMBPL1, STC1, STC2, STEAP3, STMN3, STS, STXBP6, SULF1, SULT4A1, SUSD4, SVEP1, SVIL, SWT1, SYDE1, SYNE2, SYNGR1, SYNGR3, SYT17, SYT7, SYTL2, TAF4B, TAF9B, TANC2, TBC1D20, TBC1D22A, TBC1D3L, TBC1D4, TBC1D8, TBC1D8B, TBC1D9B, TBL2, TC2N, TCAF2, TCAP, TCEA3, TCEAL3, TCF19, TCF20, TCF7L1, TCFL5, TCP11L2, TENM2, TENT4A, TENT5C, TERT, TES, TESK2, TET2, TFR2, TFRC, TGFA, TGFBI, TGFBR3L, TGIF2, THAP8, TICRR, TIFA, TINCR, TIPARP, TK1, TLCD3A, TLE1, TLE4, TLE6, TLL1, TLR2, TMEM102, TMEM123, TMEM145, TMEM151A, TMEM158, TMEM184A, TMEM248, TMEM255B, TMEM45A, TMEM45B, TMEM47, TMEM51, TMEM74B, TMPRSS3, TMSB10, TMTC2, TNC, TNFRSF10D, TNFRSF11A, TNFRSF1B, TNFSF15, TNIK, TNIP1, TNK1, TNNT1, TNS4, TOX, TP63, TPBG, TPBGL, TPI1, TRIB1, TRIB2, TRIB3, TRIM36, TRIM62, TRIM8, TRIM9, TRIO, TRPA1, TRPT1, TRPV4, TSLP, TSPAN5, TSPEAR, TTC3, TTC9, TTYH3, TUBA4A, TUBA4B, TUBB2B, TUBB4A, TULP4, TWIST1, TWIST2, TXNDC17, TXNIP, TYRP1, UAP1L1, UBASH3B, UBE2O, UBE2QL1, UCN2, UGCG, UGP2, ULK1, UNC119, UNC5B, UPK1A, UPRT, USP28, USP3, VASH1, VCAN, VDAC1, VEGFA, VEGFC, VEZF1, VGF, VIM, VIP, VKORC1, VLDLR, VMA22, VPS37D, VWA1, WDR26, WDR45B, WDR54, WDR86, WDR90, WFDC2, WFDC3, WFIKKN1, WIPF2, WIPF3, WNT1, WNT10B, WNT5B, WRNIP1, WSB1, WWC1, XDH, XPNPEP1, XPO6, YBX2, YEATS2, YOD1, YPEL2, YPEL5, ZBTB1, ZBTB12, ZBTB21, ZBTB25, ZBTB4, ZC3HAV1L, ZCCHC2, ZDBF2, ZDHHC9, ZER1, ZFHX3, ZFP36L1, ZFP82, ZFYVE28, ZFYVE9, ZMIZ1, ZMIZ2, ZNF160, ZNF232, ZNF250, ZNF277, ZNF284, ZNF292, ZNF331, ZNF337, ZNF33B, ZNF385A, ZNF395, ZNF467, ZNF503, ZNF581, ZNF592, ZNF654, ZNF84, ZNF860, ZNRF1, ZSWIM5
Column: 44319_2025_651_MOESM3_ESM.xlsx-Hpx_sicRel_Up-external_gene_name

Genes (676): AAAS, AARS2, AARSD1, AASDHPPT, ABCC8, ABHD11, ABHD2, ACADL, ACADM, ACCS, ACOT11, ACOT7, ACOX1, ACTA2, ACTC1, ADAM19, ADCK1, ADGRG1, AGMAT, AGTRAP, AIMP2, AKAP7, AKR1C1, AKR1C2, AKR1C3, ALDH16A1, ALDH3A1, ALDH3B1, ALDH9A1, ALG10B, ALG14, ALG6, ALKBH8, AMACR, AMDHD1, AMMECR1, ANAPC13, ANGEL2, ANKRD18B, ANPEP, ANXA7, AP4B1, APOBEC3B, ARFGAP2, ARHGAP19, ARL14EP, ARL2BP, ARMCX1, ARMCX2, ARMCX4, ARMCX6, ARSG, ASF1A, ATF5, ATF7IP2, ATP10D, ATP23, ATP5MC1, ATP5MK, ATR, ATXN10, AURKA, B3GALNT1, BCAS4, BDH2, BIRC5, BLVRA, BMF, BOLA3, BUD23, C17orf75, C1QTNF6, C1orf56, C5AR2, C5orf34, C9orf72, CALCOCO2, CAMKK1, CARNMT1, CASP6, CASP9, CBR3, CCDC167, CCDC69, CCDC74A, CCDC74B, CCNB1, CCNB2, CCND3, CCNE1, CCNQ, CCS, CD82, CDC20, CDC25B, CDC25C, CDC50A, CDK6, CDKL1, CEMIP2, CENPE, CENPW, CFAP263, CHORDC1, CHSY3, CMKLR2, CMPK1, CNDP2, CNTNAP3, COMMD1, COMMD6, COMMD8, COPS4, COPZ2, COQ3, COX17, COX18, CPM, CPNE3, CPS1, CPT1A, CREM, CRISPLD1, CROT, CRYAB, CRYZL1, CSF1, CTSL, CTU2, CUX2, CXXC4, CYB561D1, CYP24A1, CYP26B1, CYP4F11, CYP4F3, CYP4V2, CYSLTR2, DAGLA, DCAF13, DCAKD, DCLK2, DCP2, DDI2, DDX60, DENND1B, DENND3, DEPDC1, DGAT2, DHDDS, DHRS11, DHRS4, DHRS4L2, DHRSX, DHX29, DHX35, DHX58, DIO2, DIS3L, DLG2, DLGAP5, DLX1, DLX2, DLX5, DLX6, DNAJC12, DNAJC19, DNM1L, DNMT3B, DOK7, DOLK, DPH6, DSTN, DSTYK, DTD2, DTX3L, DUSP2, DYNC2LI1, ECD, ECHDC3, EDAR, EEF2KMT, EFCAB7, EGF, EGFLAM, EHHADH, EIF2AK4, EIF2B3, EIF5A2, ELAC1, ELN, EMB, ENGASE, ENO3, ENTPD5, ENTPD7, EPB41L3, EPDR1, EPHA5, ERLIN2, ERMARD, ESPNL, ETFRF1, ETNPPL, EXOC6, EXOG, FAABTP, FAH, FAHD2A, FAIM, FAM114A1, FAM114A2, FAM133A, FAM169A, FAM171B, FAM241B, FAM3C, FAM91A1, FARS2, FARSB, FASTKD2, FBF1, FBXO17, FBXO4, FBXW10, FBXW10B, FDXR, FECH, FH, FICD, FKBP3, FKBP5, FKBP7, FKTN, FOXN1, FOXO4, FPGT, FRK, FUOM, FZD6, G6PD, GABRG2, GALM, GALNT1, GALT, GAS7, GATA2, GBP1, GCLM, GEMIN5, GK, GK5, GLB1L, GLMN, GLUL, GMFB, GNL3L, GOLT1B, GPATCH4, GPCPD1, GPM6A, GPR180, GPR183, GPRASP1, GPRASP2, GSDMD, GSR, GSTA4, GSTM4, GSTO2, GTF2H2, GTF2H2C, GTF3C6, GXYLT1, GYG1, HABP4, HDHD2, HEATR5A, HECW1, HEMK2, HERC6, HGH1, HIBCH, HINT2, HMGB3, HMGN2, HMGN5, HMMR, HMX3, HPDL, HSPA1A, HSPA1B, HSPA8, HSPB8, HSPE1, HSPH1, HUNK, HUS1, HYKK, ID1, ID2, ID3, IFI16, IFI35, IFI44, IFIH1, IFIT1, IFIT2, IFIT3, IFIT5, IFT38, IFT43, IFT57, IKBKE, IL6R, IMPA1, INTS15, INTU, JADE2, JAK2, JAKMIP3, KATNBL1, KAZALD1, KCNG1, KCNH5, KDM8, KIAA0586, KIF20A, KIFBP, KLHDC9, KLHL13, KLHL27, KLHL4, KLHL5, KLHL8, KPNA2, KRT7, KRT80, KRT86, KYNU, LAP3, LARP4, LGMN, LGSN, LIG3, LIMK2, LMNB1, LNP1, LONRF2, LRRC40, LRRN2, LSM10, LSM2, LTB4R, LTV1, LXN, MANSC1, MAP1A, MAP2, MAP2K6, MBTPS2, MECR, MED29, METAP1D, MFSD1, MGST2, MLLT11, MMAA, MOB4, MOK, MORN4, MPP1, MPPE1, MPV17L2, MPZL3, MRAS, MRC1, MRPL15, MRPL24, MRPL27, MRPL4, MRPL51, MRPL9, MT1E, MTARC2, MTFMT, MTHFD2L, MTMR10, MTMR6, MX1, MXRA8, MYLK, MYLK2, MYLK3, MYOCD, MYPN, NAE1, NAGA, NAP1L5, NAPRT, NCEH1, NDFIP1, NDUFAF1, NDUFAF4, NDUFAF8, NDUFB2, NDUFB6, NEK3, NEK7, NEU3, NEXN, NFATC2, NHSL1, NINJ2, NIPAL2, NLRX1, NME2, NMI, NOC4L, NOL6, NOP9, NOPCHAP1, NPTX1, NQO2, NSMCE1, NSMCE4A, NUFIP1, NXT2, OASL, ODC1, OGDH, OPLAH, OSBPL5, OSGIN1, OSTM1, OTOG, OTUD6B, OXCT1, PALMD, PAPLN, PARP10, PARP9, PBLD, PCBD2, PCDHGC3, PDCL3, PDX1, PEX1, PEX39, PGAP1, PHLPP2, PHTF2, PHYHD1, PIF1, PIGX, PIKFYVE, PITRM1, PKD2, PLA2G4A, PLEKHA6, PLGRKT, PLK1, PLPBP, PLPP6, PLSCR1, PMP22, PNPO, PODNL1, POLR1H, POLR2L, POLR3GL, POP1, POR, PPIP5K2, PPP2R1B, PRDX6, PRKAR1A, PRKCB, PRMT3, PRMT7, PRPF40B, PRTFDC1, PSEN2, PSMA3, PSMC2, PSMC6, PSMD10, PTPRJ, PTTG1, PUS10, PYCR3, PYROXD1, PYURF, QDPR, QRICH2, RAB11FIP2, RAB3C, RABEPK, RARRES1, RBM45, RBM47, RCHY1, RCN2, RDX, REEP3, REL, REXO5, RGS20, RGS3, RHBDF2, RHOV, RIDA, RIGI, RNF14, RNF144A, RNFT1, RPL26L1, RPP40, RRM2B, RRP12, RRP9, RTCA, RTEL1, RTN4IP1, RUMY2, RXYLT1, RYR3, SACM1L, SAMD11, SAMD9L, SAMHD1, SCAMP3, SCFD2, SCLY, SCN2A, SDSL, SELENBP1, SELENOM, SERINC5, SERTM1, SETD9, SETDB2, SETMAR, SFXN2, SFXN4, SGK3, SH2D6, SHROOM1, SIRT1, SLC10A7, SLC16A14, SLC25A20, SLC25A35, SLC26A11, SLC26A2, SLC2A8, SLC30A1, SLC35B1, SLC35D1, SLC36A1, SLC38A6, SLC39A11, SLC43A2, SLC48A1, SLC49A4, SLC5A6, SLC66A3, SLC7A11, SLC9B2, SLF2, SMARCE1, SMCO4, SMPD3, SMPDL3A, SMTN, SNAI1, SNAPC5, SNPH, SOAT1, SORBS2, SOX18, SP110, SP6, SPATC1L, SPHK1, SPINK5, SPOCD1, SPR, SQOR, SQSTM1, SRRM4, SSX2IP, STARD3NL, STARD8, STK17A, STK3, STK33, STOML1, SYNPO2, TACC2, TAGLN, TANGO2, TANGO6, TAP2, TATDN3, TBC1D2, TCEANC, TDG, TDRKH, THADA, THEM4, TLR3, TM4SF1, TMEM106B, TMEM126A, TMEM138, TMEM192, TMEM254, TMEM37, TMEM50B, TMEM62, TMEM87B, TMEM8B, TMT1B, TNNC1, TNRC6C, TOE1, TOMM40L, TOR3A, TPMT, TPX2, TRIM14, TRIM22, TRMT10A, TROAP, TRPM6, TSN, TSPAN17, TSPAN33, TSPAN4, TSPYL4, TTC27, TTLL6, TYW1, UBA7, UBE2D1, UFL1, UNC5D, UQCC5, UQCR10, UROD, USH1C, USP2, USP46, UTP15, VPS35L, VRK2, VSIG10, WDR35, WDR4, WDR5B, WNT3, XYLB, ZBED1, ZBTB41, ZCCHC10, ZDHHC11B, ZDHHC24, ZFP30, ZNF326, ZNF333, ZNF423, ZNF441, ZNF641, ZNF714, ZSCAN31
Column: 44319_2025_651_MOESM3_ESM.xlsx-Hpx_sicRel_Down-ensembl_gene_id

Paper: PMC12852801 (part 6 of 11)
